Paper: PMC11153779
Source: Rummagene, which extracts columns of genes from supplementary tables. Genes are given as human symbols even where the study used another organism, and not in the table's order.

Column: fendo-15-1393111.nxml-Table_1-Site_of_action
Genes (19): BRCA1, BRCA2, BRIP1, ERCC4, FANCA, FANCB, FANCC, FANCE, FANCF, FANCG, FANCI, FANCL, MAD2L2, PALB2, RAD51, RAD51C, RFWD3, UBE2T, XRCC2

Column: fendo-15-1393111.nxml-Table_1-Gene
Genes (14): BRCA1, BRCA2, ERCC4, FANCB, FANCD2, FANCG, FANCM, PALB2, RAD51, RAD51C, RFWD3, SLX4, UBE2T, XRCC2
